Paper: PMC8788811
Source: Rummagene, which extracts columns of genes from supplementary tables. Genes are given as human symbols even where the study used another organism, and not in the table's order.

Column: zqaa036_supplementary_data.docx-0-Gene_symbol
Caption: array (Applied Biosystems) containing a user-defined collection of 92 test and three housekeeper genes (**Table S1**)  Click here for additional data file
Genes (84): ABCC9, B2M, CLCA1, CLCA2, CLCA4, CLCN3, KCNA1, KCNA2, KCNA3, KCNA4, KCNA5, KCNA6, KCNAB1, KCNAB2, KCNAB3, KCNB1, KCNC1, KCNC3, KCNC4, KCND1, KCND2, KCND3, KCNE1, KCNE2, KCNE3, KCNG3, KCNH1, KCNH2, KCNH7, KCNIP1, KCNIP2, KCNIP3, KCNIP4, KCNJ1, KCNJ10, KCNJ11, KCNJ12, KCNJ2, KCNJ3, KCNJ6, KCNJ8, KCNJ9, KCNK1, KCNK2, KCNK3, KCNK4, KCNK5, KCNMA1, KCNMB1, KCNMB2, KCNMB4, KCNN1, KCNN2, KCNN3, KCNN4, KCNQ1, KCNQ4, KCNQ5, KCNS1, KCNS2, KCNS3, PKD1, PKD2, PKD2L2, SCNN1A, SCNN1B, SCNN1D, SCNN1G, TRPC1, TRPC3, TRPC4, TRPC5, TRPM1, TRPM2, TRPM3, TRPM4, TRPM5, TRPM6, TRPM7, TRPM8, TRPV2, TRPV3, TRPV4, TRPV6

Column: zqaa036_supplementary_data.docx-0-Gene_alias
Caption: array (Applied Biosystems) containing a user-defined collection of 92 test and three housekeeper genes (**Table S1**)  Click here for additional data file
Genes (50): B2M, BDKRB2, CACNA1D, CACNA1G, CACNA1H, CACNA1S, CLCA1, CLCA2, CLCA4, CLCN3, GAPDH, KCNB1, KCNE2, KCNIP1, KCNIP2, KCNIP3, KCNIP4, KCNJ12, KCNK1, KCNK2, KCNK3, KCNK4, KCNK5, KCNN3, KCNQ1, KCNQ5, KCNS1, KNG1, MINK1, PKD1, PKD2, PKD2L2, TRPC1, TRPC3, TRPC4, TRPC5, TRPC6, TRPC7, TRPM1, TRPM2, TRPM3, TRPM4, TRPM5, TRPM6, TRPM7, TRPM8, TRPV2, TRPV3, TRPV4, TRPV6
